Paper: PMC7840967
Gene lists read by software from the paper's tables and supplementary files (Rummagene). Names were converted to human gene symbols, whatever the organism studied; row order is not kept.

Column: 41467_2020_20852_MOESM5_ESM.xlsx-denovos_that_passed_filtering_s-Unnamed_7
Caption: in the male trio probands, with quality control optimised to detect DNMs (Supplementary Data **2**)  Supplementary Data 2
Genes (209): RBBP7, HDAC6, ALG13, CA5B, GRIA3, DCAF12L2, FGF13, HSD17B10, BCORL1, NAA10, WDR45, DIPK2B, PHF8, PORCN, FAM47B, INTS6L, ACSL4, NDUFB11, SPIN3, OR13H1, EFNB1, LANCL3, MAGIX, PLXNB3, RPL10, P2RY10, UBL4A, MSL3, MAGEC3, POLA1, PRKX, STARD8, CYBB, NRK, BEX5, IGSF1, PLP1, ZXDB, ARL13A, USP9X, MID1, PRR32, SLC25A43, IGBP1, MAGEA10, PCDH19, DMD, AMOT, GLRA2, TCEAL1, SMC1A, FOXP3, PDZD4, C1GALT1C1, ATRX, AMMECR1, FAM199X, ZC3H12B, CLCN4, FTSJ1, EBP, CDKL5, HCFC1, MAGEB4, BCOR, AMER1, FAM3A, ZNF630, PDHA1, TXLNG, SATL1, SYTL5, KDM6A, THOC2, MED12, DDX53, RBM10, DDX3X, CUL4B, MAOB, MCF2, RLIM, PHKA2, TENM1, KDM5C, SHROOM2, IQSEC2, ZMYM3, GPR174, HTR2C, H2BW2, OGT, SLC35A2, TBC1D25, DCX, DNASE1L1, MAGED2, PHEX, HNRNPH2, OFD1, NKAP, MBTPS2, IDH3G, BRWD3, FAM50A, PQBP1, RRAGB, CCNQ, TEX13A, HDAC8, HEPH, COL4A5, MXRA5, HUWE1, STAG2, RBMXL3, MAGED1, MAGEB6, RENBP, RPS6KA3, TLR8, KLHL15, SLC38A5, KLF8, ZNF711, PAK3, ENOX2, ANOS1, UBA1, LAS1L, ELF4, SLC16A2, ZC4H2, SLC6A8, CASK, GSPT2, MID2, WWC3, BCAP31, EGFL6, ESX1, PLXNA3, FAM9B, COL4A6, RS1, GABRQ, FLNA, ZFX, PRPS2, FMR1, CNKSR2, TRPC5, IL1RAPL2, PNCK, ARSL, TAF1, SLC9A7, GABRA3, GPR143, PHF6, CCNB3, ERCC6L, NLGN4X, MAP7D3, WDR44, UPF3B, OTC, USP11, MECP2, GLUD2, ARHGEF9, PPP1R3F, NONO, MBNL3, ZDHHC9, SMS, L1CAM, ARHGAP4, HPRT1, NEXMIF, TAF7L, MAGEE1, H2BW1, LPAR4, GUCY2F, WDR13, CLCN5, GPRASP1, ATG4A, MED14, CFAP47, RTL3, SSX1, CDK16, ATP7A, MAGEC1, SLITRK2, VEGFD, FAM133A, TFE3, DNAAF6, PTCHD1, SERPINA7, SMARCA1, IL1RAPL1, ATP11C, GPR173, MMGT1, TSPYL2
